Paper: PMC3620060 (part 6 of 8)
Gene lists read by software from the paper's tables and supplementary files (Rummagene). Names were converted to human gene symbols, whatever the organism studied; row order is not kept.

Column: pone.0060788.s002.xls-R522G_RI_pf-Gene
Genes (1267): APEX1, PA2G4, TTC19, POLG, GUSB, DGCR2, TRMT112, FKBP10, PPP1CC, PPP4C, PSMF1, HOXA9, FBXO9, COG2, COX7C, NME3, SUPT6H, PDCD6IP, KIF1C, TRIP6, KPNA6, FXR2, NDUFA8, PARK7, UCHL1, MKRN2, MTCH1, GRHPR, THOC6, UCK2, YRDC, NDUFS1, PYGL, GGA3, TMED4, ACLY, GTF3C3, PKM, SLC25A5, PSMD7, S100A13, ZNF428, STK11, PMAIP1, BRAP, HEBP2, XBP1, RPL36AL, TIMM21, EXOSC5, CERS2, KHDRBS1, PHF23, KAT7, DDX5, URM1, UBE2Z, SNAP29, EFTUD2, PRMT2, DRG2, AAMP, CCT8, FANCA, NUDT5, UBE3C, WDR83, MGRN1, CRTAP, RUFY1, KIF22, GPS1, USP7, CRTC1, ERLIN2, COA7, NCOA6, PRRC2C, MTARC1, TRPC4AP, RPN1, EIF4G3, NUP188, DTL, MRPS14, PDCD11, CNOT1, DYNC1H1, HAUS8, HMOX1, IDH3A, UNG, CKB, ATP8B2, FAM50A, ACAD9, DRG1, TMEM259, UBE2I, GORASP2, GSTP1, RHOT2, CCNB2, CDC34, CASC3, MLX, SPTSSA, EIF4A3, CRK, MLLT1, BRI3BP, TERF2IP, TSR1, TOP1, STX12, NUP205, GAR1, LARP4B, OGA, USP19, MAPK1, RDH10, STX8, NCAPD3, CLPP, FIBP, EIF2B3, TRAP1, CD63, GALNT2, FUCA2, MTHFD1, HINT1, AHSA1, RAB1A, RANGAP1, BRD2, ALDH18A1, EEF1A2, MATR3, SRSF9, TARS1, CBS, RNASEH2A, TRAPPC8, VPS26B, TFE3, NSMCE1, BACC1, BAZ1A, ATP5ME, SREBF2, DHX38, LAPTM4B, TSPO, TALDO1, MRPL4, FN3KRP, IPO8, PSAP, ATP13A2, MRPL11, WDR73, PSMD3, ERH, SPOUT1, TIMP2, GLA, SNRPG, G6PC3, HEATR1, RBM39, EIF4EBP1, XPO1, TFG, PSMD13, WDR43, TRUB2, RPA2, PRMT1, UQCRB, RER1, POLR3A, UBTF, OCIAD1, ELAC2, SPAG5, LRPPRC, USP39, JAGN1, MCM10, SFXN1, NT5C3B, GET3, YARS1, SLC25A39, CYC1, TAF5L, LUC7L3, HMGB2, DHPS, RIC8A, TATDN2, CCT2, RSL1D1, DERL1, CDH2, RPS6, PGRMC1, SETD1A, DCAF12, UQCRC2, SVBP, ARF6, NOL10, RIOX2, CDV3, LRPAP1, MLEC, SART3, PRRC2A, TMEM115, RBM5, MECR, SCAMP2, ZMYND19, PRKCSH, ATIC, TMEM9, ELOB, MYH9, MRPL23, AATF, GTPBP1, GHITM, H1-10, NKAP, G3BP1, PSMA7, GMDS, ETFA, AKAP8, SIN3A, ARMC9, PSMA5, RPL37A, TK1, PRPF4, TRIM41, ZNF282, XPO6, TSR2, REEP5, CAMK1, CTCF, IWS1, INO80E, NCAPD2, MYL6B, PITPNB, YWHAQ, GAL, NARS1, CSTF3, EIF5A, DDX24, CCDC43, PRPF38B, CDK5RAP1, AP2M1, RRP9, HDDC2, U2AF1, CDYL, RPL22L1, ATAD3B, STMN1, PPP2R5C, TRIR, MTHFD1L, DIPK1B, UBC, MED10, SSRP1, MCMBP, ANXA7, POLR2E, DUS3L, DNPH1, SDHA, GPC3, SNX9, NOC2L, RAC3, SDHB, EIF4H, HM13, TIMM50, CTSA, METAP1, PSMD11, NCAPH2, INCENP, MTHFD2, MCM7, RPA1, BCL7C, INTS13, ZWINT, GINS4, CCT4, CKAP5, AMFR, CLTB, SPTAN1, EDF1, PQBP1, ERGIC3, GNL3, SRSF7, CHCHD6, EIF2AK1, NDUFA10, UBE2T, QTRT1, SAFB, CEP72, MAP4, POLR3H, CCDC124, GSTK1, TDP2, AP2A2, SNRNP200, ANAPC5, CTTN, IPO5, SF1, RTF2, VDAC3, CSTB, CDCA7, PELP1, TXN, WDR26, PUS1, NOL7, GSPT1, LMNB1, TMEM147, NENF, MAP2K1, ABCF2, LMAN1, COPS3, SOD1, FASN, RPS19BP1, LPCAT1, ACTR2, ANKFY1, GBF1, TIMM44, NDUFS6, UROD, TCEAL8, HSD17B10, SMYD5, GAA, SELENOH, IFT52, DFFA, CLTC, ILF3, HSD17B12, ARF4, COX6B1, AGK, MRFAP1L1, BTBD1, PTBP2, NPM3, SMG5, STAU1, LONP1, FYN, NUDT1, NDUFA2, CENPO, PRDX4, CLTA, HTATSF1, DDX3X, SMOC1, PIP4K2B, CTSD, NUP85, U2AF2, MDH1, SKI, CCDC167, HADHA, UIMC1, CNP, PRPF8, UBA52, UBE2G2, UQCR10, ZNF24, TXLNA, BUD31, CSNK1E, ARL6IP5, GPX4, C11orf58, MRPS23, POLDIP2, EIF5B, RTCB, PSMC3, RARS1, CC2D1A, NUDT21, WDR1, GNB2, RBM25, MRPS22, RPS4X, PSME3, TARDBP, MYDGF, TOMM7, VPS4A, BUD23, FTSJ3, SCAF4, CHTOP, COX4I1, PSMB4, CDC25A, CLPTM1, EPB41, MRPL21, UBP1, AKT1, BAZ1B, FKBP3, RUVBL2, TRA2B, MED6, RNF130, EXT2, SLC23A2, GNAS, CCT6A, ARF1, PPM1F, CHD8, PSMB6, POLD1, IVD, RAB5C, KIF23, DCXR, TFRC, MRPS2, TPD52, POLR2J, NDUFS5, TLN1, RRP1B, LUC7L, XRN2, KRR1, USP11, STIP1, PIM3, UBE2M, SMC3, SDE2, RBM26, DDX41, HSCB, RRBP1, CSTF1, FUBP1, CALU, YKT6, SUCLG1, NUCKS1, TYMS, BAX, POLR1C, PAK1IP1, PRDX5, FLOT1, CCT5, SRM, RNF40, STK25, ECHS1, STIM1, EPN1, TMSB10, TNPO2, PPAT, SZRD1, ARPC1A, COPZ1, NSUN2, SMC1A, PITPNC1, UBTD2, RPS5, STOML2, PAICS, SLIT2, APH1A, NT5DC2, ARCN1, TUBGCP2, NVL, DEK, LDHA, TCERG1, C1QBP, RPL35, PPP1R7, AUP1, PODXL2, CSNK1D, CCT7, ATXN10, VMP1, ETF1, GCN1, EIF1, UBAP2L, SSR2, TMED2, PSMB2, PITX1, NTHL1, RRP15, BUB1, MFN2, ENY2, SMARCC1, RPIA, LARS1, EIF2B2, FBL, FOXK2, PSMA1, KAT8, RAD21, HNRNPK, MRPL17, UMPS, SAMM50, TSC22D3, SELENOF, PMPCA, PRDX6, GRIPAP1, SFPQ, POLR2L, PCNA, BRD4, NMT2, SPSB2, PLCG1, SLC5A6, FUS, SLC16A1, TIMMDC1, ADIPOR1, BRK1, UQCC2, PPRC1, CCNI, TGFB1, VBP1, APMAP, CCNA2, RBM10, POLR1A, UNC45A, DUS1L, MCM3, LRRC59, CDK5RAP2, ARIH2, MAD2L2, MCM5, HSP90AA1, SUPT5H, MAPKAPK5, RBM28, PCNT, FARSA, GDI1, CKAP2, NANS, ACIN1, POLE, ELP5, ARHGDIA, SHB, MIS18A, SNRNP40, BLTP2, SLC12A7, CALR, CDKN2A, YIPF3, PAIP2, USP22, COPS6, RFC5, SLC7A5, IDH3B, RBM23, CDC5L, SRSF11, BAP1, NOP53, PGLS, IVNS1ABP, MACROH2A1, NPLOC4, DDX17, METTL3, ETNK1, CNOT10, TAF11, IFT27, HOXB9, COLGALT1, KCTD10, ANKRD40, SEC22B, YWHAH, E2F1, DOCK1, HNRNPH1, TAOK2, NCLN, SLC1A5, ARL3, AGAP3, MCRS1, RAB35, CARM1, EXOSC10, PLS3, RAF1, MAPRE1, POLR2G, SNF8, UFD1, CDK16, RBX1, SLBP, HNRNPDL, THAP4, UPF1, CTNNBL1, THOP1, TMED9, DDX56, HCCS, ATP6V1G1, MYO1D, TIAL1, NABP2, SRRT, SRSF2, HDLBP, ADAR, PRPF3, PCNP, GEMIN6, DDX27, MRPS21, R3HCC1, ZNF276, PDIA4, ALKBH5, GRPEL1, DAD1, EXOSC2, YBX3, AP1B1, DNAJA2, RIOK3, IMPDH2, RPL38, RIOK1, PICK1, ARFGAP1, CTPS1, ARL8A, ROMO1, AP1M1, CTR9, ANXA11, NKTR, CNOT3, WRAP53, NOLC1, BCL7A, PACS2, AACS, DNM2, AP2A1, CSK, SESN2, TUBGCP6, SMNDC1, CCNB1, MRPL52, CCAR2, LSM4, SSR4, APLP2, PEPD, ARPC2, CDKN2C, HMGN3, ISCU, MDK, SMG6, PBX1, PCMT1, COX7B, LRRC47, METTL9, FBN2, GOT2, BPTF, TMEM109, LYAR, MAPKAP1, PPP2R1A, SLC4A2, GNAI2, PPIB, ADSL, TWNK, FUBP3, NAPA, NCBP3, CREBBP, UBALD1, ATP6V1F, PTMS, LETM1, EMC8, DHX9, RRP12, AMOT, STRN4, GFUS, WAPL, ARRB2, RPS6KB1, RNF187, POLR3K, NUP43, DDX21, HIRA, GRSF1, HYOU1, ADGRL2, ADI1, ACTN4, CENPT, RSRC2, TICRR, DIAPH3, MRPL18, IDH3G, ACBD3, GLOD4, EEF1D, TM2D3, HMG20B, FLOT2, TUBB4B, UBE4B, ITM2B, GSE1, FAM32A, PTPRF, PGD, FNBP4, CHMP2A, INTS3, DARS1, RBBP7, DNAJB6, AKR7A2, NDUFA1, LAMP1, SCAMP3, TACC3, KDM5C, ARFIP2, HNRNPF, IRAK1, SPAG9, LSM14B, MRPS26, SFT2D1, NUDC, RPS16, PES1, DGCR8, PEBP1, NDUFB10, UBL5, PRPF31, MPI, NSDHL, SPOP, LARS2, ITPA, SCPEP1, RPL19, KPNB1, HSP90B1, POLD2, LAMTOR2, POLR2B, ESPL1, MICU1, ZDHHC3, NUP93, ATAD3A, MCM6, RPS14, GRN, TUFM, DPF2, SKAP2, PTOV1, ARPC5, ZNFX1, RBM17, RPS9, MDH2, GNL2, C1orf35, CDC23, AHCY, TAF15, HDAC1, PGAM5, CDC45, TOP2A, IKBKB, ENOPH1, KXD1, CDC37, HUWE1, HPRT1, THRAP3, DYNLRB1, UXT, UPF3B, TACO1, RNF167, RAD51AP1, SEC61A1, IFT54, SRSF1, CA8, AK2, EIF4G1, DDX23, STX5, PHGDH, CARS1, EDEM1, NAA25, POLR2A, UBE2Q1, CPSF6, NRN1, FAU, FBXL3, NDFIP2, SRPRA, PRPS1, ODC1, CCDC47, POLR3E, TBC1D9B, BMS1, CHMP4B, NDUFV1, GATAD2A, FLII, PRPF6, NELFCD, PLK1, OTUD5, MCM2, PSMC5, RPL28, EIF4G2, PSMD8, RAE1, SF3B3, DDOST, MYH10, TRIP13, COPA, TBCD, TM9SF4, CHAF1A, CYB5B, LLGL1, NFKBIB, SNRPA, RFWD3, EIF2S1, FAM219B, TOP2B, MPV17L2, UQCRC1, HDGF, LAS1L, IGF2R, SF3B1, ENAH, PSMB1, CCSAP, MLF2, LTAP1, DBN1, RPN2, DHCR24, ERGIC1, PARP1, VPS25, COMMD2, GLS, CBX6, MACROH2A2, DIAPH1, AIMP2, BCAP31, PIGS, TAF12, UTP11, SDF4, PDRG1, RFC2, WDR83OS, PWP2, MTA1, EXOSC4, NAE1, BRICD5, DNTTIP1, DTNBP1, MSH6, CDK2AP1, TXNRD2, TAPT1, TUBA1B, HNRNPM, FARSB, DDB1, RAB8A, NCDN, BSDC1, NSMCE2, ICMT, IPO9, DAZAP1, GATAD2B, NMT1, HEY1, NDUFB11, CPSF3, RPL8, POLR2C, CRELD2, FLNA, ANP32B, TRA2A, VCL, CTBP1, UBE2G1, LSM7, ACBD6, MXD4, API5, ILF2, POR, DDX54, TCOF1, SCO1, SRP68, SPTLC1, ASF1B, PITRM1, CCDC86, RPL31, CYBA, PCGF3, ELAVL1, WDR62, SRSF5, PIN1, ATP6V1E1, OTUD7B, MTDH, NXF1, HSPA4, KHSRP, ALDOA, METAP2, CD81, HACD3, BUB3, IMP4, EMC3, GAPVD1, GADD45GIP1, PIH1D1, SUMF2, MAF1, OS9, UTP4, DCAF7, MICALL1, SIVA1, PIP4P1, ZRANB2, UBL4A, COQ8A, POLR2H, RBM3, C19orf53, EZR, PPT1, LAMTOR5, TIMELESS, AFDN, SGTA, IFRD1, RPUSD3, SSU72, CHAF1B, NCAPG2, NUDCD3, CKS2, CLPX, YTHDC1, MTSS2, APRT, SMARCB1, GNB1, POLE3, NXN, CNIH4, XPC, AURKB, MRPL37, ALYREF, PCGF2, RANBP9, ANKRD17, MCM4, TRIM28, MTF2, MBTPS1, SMARCA4, HNRNPUL1, GLUL, TXLNG, KCTD3, XRCC5, PTDSS2, ATP13A1, DHX16, IFRD2, PFAS, MTREX, FAM120A, NDUFS3, GPANK1, CHCHD1, CHD4, PNN, PPIF, DHX30, CARHSP1, MAPKAPK3, SRSF4, LBR, AKR1B1, GID8, PRDX2, PSMD14, PABPC4, MYBL2, NDUFS7, SACK1D, CALM3, RAB3GAP1, MPG, CTNNA1, VCP, CTNNB1, ZNF777, SEC13, RUVBL1, PRKAR2A, QRICH1, PSMD10, PDHA1, ENO1, PSMB7, LATS1, CAPN2, HDAC2, AKAP8L, DDX49, SPEN, IGF2BP1, AP1S1, DEAF1, ISOC1, NOC4L, PMM2, ZFR, LSM14A, PPIL2, INTS1, SART1, BCLAF1, PAF1, TBCB, ATP5MC3, SQSTM1, STC2, CST3, MRPL27, PSMC3IP, NAA10, EXOSC1, FLYWCH1, PPP1R9B, M6PR, SNAPC4, TMEM43, PTK7, PREB, BTG3, PSMD1, CD2BP2, CHCHD3, UCK1, ADIPOR2, FTO, RPL14, SLC38A2, EEF2, EMD, CENPV, NOP14, SYAP1, DROSHA, XPNPEP1, PPP5C, TKT, USF2, PTBP1, NUP153, QTRT2, APP, BRMS1, PRCC, KHDC4, NRDC, SF3B2, EBNA1BP2, SAP30BP, SAP130, BCKDHA, NME1-NME2, SNRNP25, KAT2A, LARP1, TBX1, CANX, RPS21, PGM1, HES4, TSC2, MAT2A, BYSL, DAPK3, HSPA8, HAX1, MTCH2, WDR74, NDUFA13, GRWD1, LIN9, IFT57, HSD17B4, PRDX1, MMAB, CDT1, PTGES2, MRFAP1, XPO5, GLG1, AARS1, PKIG, YWHAB, CDCA8, GPATCH4, EDC3, BEX3, SFSWAP, C8orf33, KCMF1, MAPKAPK2, GATD3, DCTN3, SPC24, STARD7, SLC25A13, MAZ, CDK4, RHOA, DVL2, MCM3AP, MLLT6, FOXM1, MAPRE2, ATP1A1, NOM1, NLN, NUP133, CEP104, SF3B6, POLR2F, NUP160, STUB1, FAF2, TSNAX, CHUK, MYBBP1A, PSMC4, FMR1, COMMD4, RRP1, CIRBP, ABCC1

Column: pone.0060788.s002.xls-R522G_RI_pf-Ensembl_gene
Genes (1269): RRP15, MAPKAPK5, IDH3G, CTBP1, TMEM91, TRUB2, AK2, PITPNC1, MSH6, SEPTIN11, DGCR8, LSM4, DDX56, NTHL1, MRPS26, TMEM9, PRRC2C, SCAF4, CSTF3, INO80E, METAP1, CREBBP, TERF2IP, SGTA, SREBF2, ZNF777, CLTB, M6PR, MAPKAP1, PPM1F, RPL22L1, PTDSS2, IKBKB, MRPL11, TSR1, AP2A1, PA2G4, KHDC4, GUSB, UBE2M, ZNFX1, DHX9, ISOC1, CCDC167, SSR4, SPTAN1, PPP2R5C, AKR7A2, SCPEP1, ATP6V1F, NCAPH2, CENPV, LSM7, XPC, ATP5ME, RAF1, ELAVL1, UPF1, CYC1, GATAD2A, SDE2, ECHS1, LMAN1, SNAPC4, TCEAL8, ETF1, ATP8B2, STX8, PAIP2, RPTOR, LRPAP1, MPG, EMC8, PUS1, FYN, PFAS, CCT2, CST3, CRTC1, CCNB1, CD81, IPO5, GPC3, BRD4, DDB1, SIN3A, SPTLC1, IDH3A, SETD1A, PPP1R7, ABCF2, PRKCSH, CCDC43, TXN, PNP, KXD1, MACROH2A2, CKAP2, PSME3, BSDC1, LETM1, LATS1, CCSAP, ZNF282, GSPT1, MXD4, SRRT, CANX, HIRA, ZFR, MIS18A, SLBP, MRPL27, SNRNP25, DNPH1, PRPF38B, NUCKS1, RBX1, PSMA7, RNASEH2A, RFC2, SMG6, IFT54, MRPL17, GADD45GIP1, EFTUD2, EDC3, POLR3H, SPC24, ATXN10, EIF4EBP1, PQBP1, SFXN1, TRIM28, FASN, DRG1, CDCA7, TUBB4B, GAL, EXOSC10, DOCK1, BUD31, ELOB, BCL7A, CDH2, GMDS, POLD1, ACTN4, SDHA, ANKFY1, SART3, RSL1D1, POLR3A, NUP85, PBX1, RAD51AP1, LAMTOR5, MYBBP1A, CENPT, CHD4, FOXM1, PICK1, SFSWAP, PRKAR2A, NAA25, FLOT2, ADI1, MED6, GID8, CD2BP2, TLN1, MRPL23, NUP133, CD63, PRPF4, GNL2, GNAI2, ADIPOR2, STIM1, CAPN2, PHGDH, AURKB, STMN1, BTBD1, PIGS, TUBGCP6, LARS2, ILF3, CCT7, PKIG, TSC22D3, SNRPA, ZNF276, MCM3AP, INTS3, YRDC, HEATR1, DCTN3, CAMK1, ARMC9, SLC12A7, HUWE1, TMED2, ADIPOR1, TM9SF4, PRDX1, COPS3, PLK1, XRN2, ANP32B, THOC6, GBF1, MRPS23, MICALL1, PWP2, MRFAP1, CCT5, PSMB1, RIOK3, TRAPPC8, CCDC86, USP7, TAPT1, YARS1, CDC23, GHITM, UBE2T, GCN1, RPS21, PSMD11, FKBP10, NDUFS3, MCM6, DIAPH3, AP2M1, GLA, C1orf35, VDAC3, MTDH, EIF1, WDR73, POLR2B, SLC38A2, MAPKAPK2, NUDC, DDX49, QRICH1, C1QBP, MAP4, LPCAT1, MRPS14, IWS1, HSPA8, PYGL, MYL6B, NUDT5, UBE2G1, DAD1, CCT6A, TAF11, GRHPR, FAM219B, APEX1, SF1, CIRBP, ARF4, KCTD3, TIMP2, NRN1, NPM3, HADHA, LLGL1, CHCHD6, SSR2, GORASP2, COMMD2, HEY1, PRCC, NRDC, G3BP1, MYDGF, OCIAD1, UCK1, CNIH4, NAA10, PSMD10, DRG2, PSMD3, DNTTIP1, PGM1, PSMB6, UTP11, PRPF8, GRIPAP1, INTS1, SAFB, WDR43, CSNK1E, NPLOC4, NDUFV1, FUCA2, PGD, IVD, PMPCA, TNPO2, GLUL, HDLBP, RIOK1, CDT1, IPO9, EXOSC2, POLR2G, STRN4, NDUFS5, YKT6, IMP4, RAB5C, HOXA9, CEP72, POLG, SHB, QTRT2, DYNC1H1, SFT2D1, NXN, PCNP, LIN9, TPD52, UBALD1, SELENOF, CTR9, RBM28, ATP13A2, CARHSP1, CDK5RAP2, NENF, ARIH2, TGFB1, DCAF7, UTP4, ERLIN2, PARP1, ARHGDIA, MTREX, CASC3, VCP, DHX38, CYBA, ARRB2, TAF5L, PSMC3IP, PAF1, TACO1, GSE1, UBE2Q1, API5, VPS26B, NDUFS6, PSMB2, TMEM259, MCM3, NMT1, GEMIN6, PGRMC1, PITX1, GNB2, RRP1B, CHAF1B, RPL31, PPRC1, REEP5, SNRPG, RARS1, RANGAP1, SLC25A39, NCDN, POLR2J, BUB3, NCLN, KIF1C, ALYREF, UBAP2L, RPA1, PABPC4, STX5, SMYD5, MAPRE2, XBP1, CHTOP, WDR74, FXR2, CRTAP, STUB1, DAZAP1, URM1, BAX, DNM2, ETNK1, SOD1, SUCLG1, ARL3, DNAJB6, SVBP, ENAH, VPS4A, FANCA, GPS1, SPOUT1, CHMP4B, AGK, LRPPRC, UBTD2, PDRG1, COA7, COX7C, FBL, PRDX5, TARDBP, NUP160, C8orf33, HDDC2, CTTN, SRSF4, TOP2B, YBX3, COX4I1, GNL3, MCM4, XPO1, NSMCE1, SMARCB1, EIF5A, NSUN2, DTL, SRSF7, MRPL4, HTATSF1, TFE3, RHOA, PRPF31, BLTP2, NKAP, NME3, WRAP53, CTPS1, HOXB9, ARPC2, MECR, ARFIP2, PSAP, RBM10, GLG1, CLPP, RPL38, PCNA, EXOSC5, UBC, NANS, SKAP2, PSMB4, EIF4G2, LUC7L, CALU, PSMD8, APP, METAP2, COPA, CTNNBL1, RNF130, FLYWCH1, LYAR, DCAF12, DDX41, MDH2, EIF4G1, RPS16, SAP30BP, UBTF, U2AF1, TMEM43, SPOP, XRCC5, KCTD10, TKT, PTK7, RPL35, NCAPD3, BAP1, HSD17B10, PHRF1, SLC1A5, PSMF1, KAT7, CHMP2A, STK11, ETFA, ARCN1, PCNT, SLC23A2, SMARCC1, AUP1, UXT, RUVBL1, FN3KRP, EXOSC1, CALR, SPAG5, DDX5, KDM5A, TM2D3, UCHL1, NVL, TIMM21, CNP, POLR3K, NUP153, SDHB, QTRT1, SACK1D, SRPRA, PMM2, HSD17B12, BTG3, ZDHHC3, MRPL18, CDK5RAP1, POLE, SRSF9, ITPA, GARS1, PSMC5, DDX27, SCAMP2, PSMA5, IDH3B, STOML2, PAICS, BAZ1B, MTHFD1, FKBP3, COX6B1, FIBP, HNRNPF, HACD3, TICRR, PHF23, ENO1, IGF2BP1, FLII, LDHA, GALNT2, RDH10, ATP13A1, FTSJ3, DUS3L, ATP6V1E1, RPIA, HYOU1, RUFY1, TTC19, KPNA6, SLIT2, HPRT1, ACIN1, COQ8A, CNOT10, TXLNA, CTNNA1, PSMD13, HSP90AA1, BRAP, YWHAB, NOC4L, TK1, RTF2, AAMP, SAMM50, AP1B1, FARSB, KIF22, PXMP2, BUD23, SDF4, RPL28, MRPS2, NDUFB11, KHDRBS1, DIPK1B, DHX30, EMC3, MCM10, XPNPEP1, PSMB7, IFRD2, MLEC, FMR1, ELAC2, GNB1, MAP2K1, SF3B3, MAPRE1, POLR1C, NFKBIB, GRN, TFG, HES4, RUVBL2, CCDC47, TUBGCP2, SNRNP40, WAPL, RRP12, THRAP3, PODXL2, SRP68, OGA, CEP104, PAK1IP1, TOP1, TSC2, HMGN3, PDIA4, ARL8A, ANAPC5, MAGT1, VMP1, DVL2, COPS6, LRRC59, AIMP2, SARS1, STAU1, FBN2, RPS6KB1, MICU1, CKAP5, ISCU, CKS2, TDP2, LONP1, TOP2A, PIN1, CSK, GATD3, NELFCD, ICMT, PTOV1, ALDH18A1, PITPNB, TMEM109, PIP4P1, EMD, PPIL2, GRWD1, RAC3, COX7B, NT5DC2, CDKN2A, TMSB10, HM13, SRSF2, HNRNPUL1, RPS14, COMMD4, CLUH, VPS51, PDHA1, LRRC47, RPS19BP1, FAM193B, HMOX1, MRPS22, CARS1, KDM5C, CCNB2, MBTPS1, MATR3, PLCG1, JAGN1, NUDT21, TXNRD2, PIM3, BCL7C, DDX3X, SRM, PPP1CC, RAE1, SEC13, TRIP6, TRA2B, RBM3, NME1-NME2, CLTA, EIF2S1, VBP1, CSTF1, XPO6, IGF2R, GTF3C3, APH1A, EPN1, ROMO1, UCK2, TARS1, UBP1, FUS, APRT, CCT4, KIF23, USF2, TBX1, ELP5, RRP1, CC2D1A, CSTB, NCAPG2, WDR26, ARF6, LARP4B, DROSHA, RAB1A, PTBP1, RAD21, PPIF, DAPK3, DARS1, SQSTM1, ABCC1, FAM50A, CCT8, GATAD2B, POLD2, TCOF1, SNRNP200, STX12, RFC5, STIP1, GFUS, SCAMP3, SPSB2, LSM14B, THOP1, RTCB, AP1S1, CDC37, OS9, AHSA1, CA8, RPL8, PRDX4, ATAD3A, COLGALT1, CDK16, SF3B1, RPUSD3, HSD17B4, POLR2F, TUFM, NSMCE2, KRR1, YIPF3, TOMM7, FAM120A, CDV3, PCGF3, TMEM115, TCERG1, PMAIP1, INCENP, PELP1, PPP5C, TFRC, CHUK, HNRNPK, EDEM1, SMNDC1, SRSF11, NDUFA2, RSRC2, E2F1, GAR1, CLTC, TIMMDC1, RIOX2, MYO1D, NDUFA8, CPSF6, SLC7A5, NCAPD2, BUB1, ERH, TIMELESS, GLOD4, KHSRP, ARPC1A, PRMT2, PSMD1, PNN, TMED4, CNOT3, RRP9, MLF2, EIF4G3, QARS1, MDK, MRPL52, FTO, AKT1, SEPTIN9, TALDO1, NDFIP2, TMED9, POR, PEBP1, MFN2, KCMF1, TAOK2, UBL5, UQCC2, PPT1, AP2A2, RFWD3, GTPBP1, PSMD7, PRPS1, EEF1A2, CHAF1A, IMPDH2, CRK, EXT2, MCM7, GRPEL1, DERL1, POLE3, ACBD3, ZRANB2, AHCY, SFPQ, UBA52, MPI, C11orf58, UBE2Z, SPTSSA, HDGF, USP39, MAPK1, PPAT, SNF8, FUBP3, SLC4A2, SELENOH, S100A13, PRPF6, KAT8, IFT52, HMGB2, METTL9, EIF2AK1, DDOST, CTCF, HMG20B, MCM5, POLR2H, CSNK1D, PKM, HNRNPDL, PSMC4, NUDT1, CDCA8, TRIR, NOP2, CHCHD3, LARP1, CLPX, VPS25, BCAP31, SSRP1, ARFGAP1, SF3B2, AKAP8L, NDUFA1, RNF167, GPX4, UBL4A, ACAD9, SYAP1, FUBP1, RPS6, MRPL21, DYNLRB1, ACLY, NOC2L, NUP188, MYBL2, COG2, RIC8A, RER1, FARSA, ENY2, SUPT5H, UMPS, UBE3C, WDR62, GPATCH4, LUC7L3, MTHFD1L, DDX21, HCCS, PTBP2, LMNB1, GSTP1, NOLC1, PARK7, ODC1, GLS, HAX1, RANBP9, PCMT1, SPAG9, RPL37A, EIF2B3, METTL3, C19orf53, EIF4H, TRA2A, ZNF24, PITRM1, ATP6V1G1, MTSS2, ADAR, BPTF, UBE2G2, UQCRC2, GAPVD1, MACROH2A1, RBM23, IFRD1, TSPO, PSMD14, RAB35, DEAF1, AMFR, SPEN, SNX9, MARS1, CNOT1, USP19, HDGFL2, ALKBH5, DDX17, ADGRL2, TBCD, NXF1, EIF5B, SESN2, MAZ, NOL7, WDR83OS, CCNA2, ATP1A1, NOP53, AARS1, NUP93, SRSF1, DTNBP1, MTHFD2, POLR2E, EXOSC4, GAA, EIF2B2, ARF1, SRSF5, CERS2, GINS4, CCDC124, PDCD6IP, TSR2, STC2, MRPL37, LTAP1, POLR1A, AKR1B1, AGAP3, CCNI, DPF2, SUPT6H, ANXA11, IPO8, COPZ1, AKAP8, RPS5, MRFAP1L1, NCOA6, NSDHL, SART1, LAMP1, RPL36AL, HINT1, SKI, TBC1D9B, MTA1, UROD, UQCRB, POLR2A, TBCB, HNRNPH1, DIAPH1, SEPTIN2, PRMT1, HDAC1, CALM3, VCL, RBBP7, NUP205, NABP2, SIVA1, SELENOO, GSTK1, PSMC3, CHD8, SAP130, PEPD, EDF1, SCO1, PPP2R1A, CENPX, BMS1, ENOPH1, U2AF2, TRPC4AP, TRMT112, ATIC, ANKRD40, NAE1, GDI1, RBM17, APLP2, GGA3, DGCR2, FBXL3, MED10, DBN1, PGLS, CYB5B, CDC34, ZNF428, NUDCD3, NOM1, AACS, MTF2, EEF1D, RPN1, SMOC1, PSMA1, APMAP, MTARC1, RNF187, RPS9, KAT2A, MTCH2, RBM25, IRAK1, KPNB1, LAS1L, MLX, WDR83, FBXO9, AP1M1, PACS2, STK25, BAZ1A, SMC3, CARM1, CDYL, LARS1, CDC45, THAP4, ITM2B, SZRD1, CDC5L, CDKN2C, NOL10, WDR1, PES1, UPF3B, NOP14, CENPO, DCAF15, BYSL, MYH9, CTNNB1, RBM39, TRIM41, NDUFS1, CBS, RBM5, NCBP3, LBR, PTMS, ESPL1, ADSL, SMG5, ZWINT, MGRN1, NDUFA13, TACC3, POLR2L, PRPF3, CCAR2, YTHDC1, YWHAQ, TWNK, UQCRC1, IVNS1ABP, POLR3E, NMT2, TRIP13, AMOT, SF3B6, LAPTM4B, BCLAF1, ARL6IP5, RHOT2, NDUFA10, OTUD5, CDK4, FAM32A, RPA2, UBE4B, MAD2L2, TSNAX, DNAJA2, CTSA, DDX24, MKRN2, ERGIC3, HNRNPM, PRDX6, FAU, TIAL1, HEBP2, PREB, EEF2, ZMYND19, RAB8A, RNF40, CKB, DUS1L, NT5C3B, SLC16A1, H1-10, RPN2, CHCHD1, NUP43, NDUFB10, SMC1A, BRMS1, PPP4C, NKTR, CBX6, IFT27, ATP5MC3, GOT2, BRICD5, HAUS8, FAF2, CPSF3, MCRS1, ERGIC1, PTPRF, SSU72, INTS13, DHPS, GRSF1, SLC25A13, MTCH1, TIMM50, NLN, LAMTOR2, DFFA, DDX23, TUBA1B, UFD1, GET3, UNC45A, MAPKAPK3, HSP90B1, YWHAH, BEX3, HSCB, NDUFS7, CRELD2, UNG, IFT57, DDX54, XPO5, MDH1, ANXA7, GNAS, CDC25A, FNBP4, MAT2A, G6PC3, PDCD11, TATDN2, PPIB, CDK2AP1, PLS3, MYH10, FOXK2, STARD7, ARPC5, ANKRD17, CLPTM1, USP22, ILF2, AFDN, MCM2, TIMM44, R3HCC1, RPS4X, POLDIP2, NARS1, EPB41, ASF1B, TAF12, PIH1D1, RBM26, EBNA1BP2, MCMBP, DCXR, ATAD3B, PRDX2, USP11, HSPA4, RPL14, SEC61A1, UIMC1, TMEM147, CTSD, MLLT1, ACTR2, PPP1R9B, FLNA, SMARCA4, TXLNG, HDAC2, SLC25A5, RAB3GAP1, SLC5A6, POLR2C, DEK, MAF1, ALDOA, RPL19, SUMF2, TYMS, TRAP1, BRI3BP, NAPA, MMAB, UBE2I, DHCR24, EIF4A3, SNAP29, PTGES2, UQCR10, RRBP1, EZR

Column: pone.0060788.s002.xls-FUS_RI_pf-Gene
Genes (1487): SUV39H2, PAF1, POLR2B, PITRM1, CTNNA1, BMS1, GAPVD1, YTHDF2, CKS2, ENY2, CDKN2A, ATP6V1E1, PDHB, APRT, EIF2S1, NUB1, DTNBP1, MAPKAPK5, ATP5IF1, NPLOC4, KHDC4, BUB3, XPO5, PEBP1, HAUS8, NCAPD3, PITHD1, IMP4, CFAP36, CTSA, KIF23, NCAPG, SAFB, PHF23, PCGF3, RPS4X, IDH3G, YWHAH, CCT4, RPS9, PGD, IMPDH2, ATP6V1F, GANAB, TSC2, VPS26B, TRIM44, TAF5L, AIMP2, DUS3L, TOMM70, RRP12, ATP6V0A1, EMC3, CES2, GRSF1, SEC23A, CKB, DDX41, NTHL1, ADSL, XPNPEP1, RAD50, TRIP6, TRA2B, SFXN1, CENPT, SLIT2, CKAP2, SNAPC4, SRP72, PRPF6, GTPBP4, CDCA5, PRDX4, CTSD, SDE2, TFG, TOP2A, SNRNP40, RAD54L, GADD45GIP1, ERGIC1, RRBP1, SREBF1, RANGAP1, TBCD, CAPZB, RPL22L1, PAFAH1B1, LARP1, NFYC, UBE2Q1, TIMM21, FLOT1, RER1, MTCH2, HSPA13, POLR2E, ZNF212, BEX3, DCAF12, LYAR, YKT6, SLBP, MAPRE1, UBTF, CCNI, PSMD14, TTC19, NOL7, PSMD11, PELP1, SNRPA, UROD, MRPL21, PRCC, NOP16, NGDN, XPO6, POLR3H, BACC1, CTTN, RUFY1, HNRNPH1, HSD17B4, TAF11, TXLNG, ATP5MC3, RBM23, HDLBP, SIRT1, GTF2A1, PSMD1, BCLAF1, U2AF2, SUPT16H, PRMT2, TLE4, RPL38, IKZF5, TRIM25, ARIH2, PSMB2, ANKFY1, STIP1, GALNT2, NRN1, NUP160, SUPT6H, SYMPK, PPM1D, IRAK1, BMP7, WDR83OS, PAXBP1, MFAP1, PDIA4, INTS3, IFRD1, NOP14, MKRN2, EDEM1, CCT8, EXO1, MAPRE2, SPG7, DDX49, PRKDC, PGLS, THUMPD3, PPP1R7, RNF187, BAZ1B, UBAP2L, PRPF19, FAU, PRDX1, GSTO1, CDK5RAP2, GUSB, CDCA8, TARS1, CDK16, RPS21, PPFIA1, COMMD2, RNF167, BCOR, RPL31, RHOA, EEF1A2, DYNC1H1, MRPS23, MCM7, CCT7, NOC3L, FUBP1, RBX1, TACC3, APLP2, IK, MTF2, PPIF, TACO1, ZBTB33, BCL7C, RRP9, ATAD2, LARS2, PHGDH, HDDC2, PTGES2, PLEKHJ1, ZNF24, PARP1, PSMB6, NUP43, C1orf35, YWHAQ, SAMM50, GTF3C3, CDT1, NUCB1, PSAP, METTL9, SLC38A2, IGF2R, DIS3, RPS6, SF3B3, CYB5R3, MED25, FUS, TIAL1, ARMC9, TCEAL8, STIM1, SERINC3, ADAM17, EIF5B, CCT6A, LRPAP1, APH1A, HAX1, DNAJC7, NR2F1, ACBD6, MAPKAP1, EMD, FLNA, TOP1, AKAP8L, TFDP1, GPC3, ETF1, MTCH1, PRPF38B, STUB1, GHITM, CHAF1B, LAS1L, EPN1, FUBP3, RPS14, NVL, ELP5, BPTF, TSPO, SNF8, SMC4, NCAPD2, PYGL, TP53BP2, TFE3, SMARCC1, MCM3, HMGB2, E2F1, CARM1, UTP4, NPM3, LSM14B, SEC61A1, UQCC2, COA7, UBA52, SNAP29, SPTAN1, NUP205, CD63, COPZ1, CSNK1D, LARP4B, STK10, HSPA5, THOP1, CLPTM1, SFPQ, FAM50A, PSMB4, CALU, TIMMDC1, PTBP1, HUWE1, ERLIN2, SPC24, DAPK3, WDR43, WDR73, RTCB, TMED2, MYH10, PPP1CC, NOC2L, CD81, CEBPZ, NABP2, DCAF7, SRSF1, CCDC174, KRR1, EIF2S2, GTF2H1, ENO1, NCBP3, HDAC1, EZR, CHMP5, BAG1, CSTB, KHSRP, KAT7, TXLNA, AKR7A2, ILF3, BLTP2, RAD51AP1, ACTR2, MCM2, MALSU1, CDC123, HINT1, DGCR8, NCDN, ARL6IP5, NDUFA13, LSM4, DEK, UBL5, TP53, NSMF, UPF1, TBCB, YWHAB, SSRP1, DERL1, ZDHHC5, MCM6, MYL6B, PPP4C, ATP6V1H, UIMC1, IDH3B, TAOK2, PARVB, TAF12, NELFB, RSL1D1, QTRT2, TBC1D9B, FOXM1, HOXA9, CBX6, GDI1, FBXO21, LRP11, ATP2A2, DDB1, RPL14, EXOSC10, RPN1, CCAR2, USP1, MAT2A, DNAJA1, CHTOP, GNB2, SLC5A6, UBTD2, CDKN2C, SLC23A2, SLC7A5, WDR74, GRN, MGRN1, ELAVL1, IFT52, HADHA, SNRPG, ERH, CPSF6, FARSB, POLR2C, AKAP8, CCDC167, SSR2, TNPO2, ASXL2, DYNLRB1, RPS19BP1, EPRS1, QKI, RAB5C, SLIT3, BAP1, FTO, IARS1, NME3, LDHA, HMGN3, FUCA2, TGFB1, DYNC2I1, TIMELESS, PWP2, STOML2, SSU72, DBN1, GSTK1, MXD4, SOD1, PSMC4, PPRC1, FANCA, NDUFV3, NME1-NME2, EBNA1BP2, CLPX, YRDC, ARAF, AP1M1, HINT2, MCM10, ADAR, M6PR, CHCHD6, THAP4, IPO8, ACLY, PIP4P1, ZNF777, KCTD10, VPS4A, ICMT, CC2D1B, TMEM259, ADGRL2, PSMC3IP, POLR3A, IARS2, NMT2, CDK5RAP1, EIF2B3, CENPH, NDUFA2, UXT, ZRANB2, TEX10, FXR2, RRP1B, CTNNB1, RAB3GAP1, UNG, ILKAP, USP11, ASH2L, BCL7A, EIF4G2, COPA, MDN1, ZNF276, CDC45, LARS1, HSP90AA1, FAF2, SLC1A3, NDUFA10, SAE1, WASHC5, MCM5, NENF, TSR1, CLTC, CHMP4B, RIOX2, RPAIN, ATP5ME, PREB, BRCA1, NOP53, ATAD3B, BRK1, CDC25A, RBM25, MYBBP1A, RNF40, GNB1, FNBP4, KAT2A, SHB, MTA1, LRRC47, INO80E, RAD23A, TIMM22, SELENOF, SRP68, FOXK2, COG2, MAP2K1, WDR5, NUDT21, GRID1, IDH1, KDM1A, RMND5B, MSH6, HES4, TMEM237, MACROH2A1, LTAP1, PITX1, NSDHL, RIC8A, PPA1, AMOT, MTHFD2, SH3GLB1, COQ8A, NASP, PPM1F, TCOF1, YME1L1, PUS1, PFAS, SLC25A39, SKI, PIH1D1, ARF4, PAGR1, DDX23, PDCD6IP, XRN2, PPP1R12C, POLDIP2, SMNDC1, NR1D2, NSD1, SSR4, MRPL18, INTS13, INTS1, SCAMP2, PIGS, SRSF11, PPT1, CYB5R1, NSMCE1, MLF2, TMED9, EFTUD2, SUMF2, PPID, CINP, TRMT112, AZI2, RUVBL1, HPRT1, PTMS, PRDX2, ATP6V0B, MICALL1, DDX3X, MFN2, CTPS1, AIP, SMC1A, XPO1, SF3B2, UBE2G1, BCKDHA, IFT57, SIVA1, NDUFA9, CERS2, NUP153, ALKBH5, ANXA11, SKAP2, TAF2, NGLY1, EXOSC5, LIN9, U2AF1, EIF4EBP1, SPOP, FMR1, PTDSS1, CDC5L, MRPL23, ANAPC2, CREBBP, SRPK1, PKM, HSD17B10, SNRNP25, BLMH, EIF4G3, MRPL3, NDUFA8, EDF1, UBE2I, GPANK1, RBM26, QTRT1, OTUD7B, HDAC2, MTNAP1, LETM1, RNASEH2A, BECN1, FLOT2, USF2, RPS16, CAMK1, ACBD3, CTNNBL1, KPNA1, HSPA14, MTHFD1, RRP1, RPL8, NDUFS6, NOL10, B4GALT3, PRDX5, SMG5, CYC1, RPL19, CHAF1A, WTAP, ACTN4, ITGB3BP, HEBP2, MYBL2, SF3B1, DRG1, NUDT5, PSMB1, FBXL3, ELAC2, PHF10, SRSF4, SETD1A, SART1, FARSA, WNK1, API5, RRP15, CSTF1, RANBP9, LUC7L, SF1, PIP4K2B, GAR1, MKI67, NUP88, CDK4, FTSJ3, SAMHD1, APMAP, ID2, PAIP2, CNOT10, PSMD13, CYB5B, PHF6, TOMM7, SPSB2, METAP2, NKAP, DUS1L, ARL3, NUP133, PTDSS2, TBC1D10B, FAM32A, TIMM44, PRMT5, RBBP7, DFFA, AURKB, CALR, IDH3A, GCN1, RFC1, ISCU, PITPNB, NDUFAB1, LPCAT1, TK1, OTUD5, LAMP1, WDR26, ATXN2L, LATS1, ZDHHC3, HEATR1, MIB1, RPUSD3, MTPN, CALM3, MTHFD1L, MRPL58, TFIP11, PPP2R5C, USP39, SMAP1, MCRS1, WDR1, PARK7, NFX1, UBE2J2, FXN, DNM2, NCAPH2, ELOB, MLX, STX5, UBE2T, UBE2G2, BRAP, BAX, GSPT1, ANKRD17, PTK2, ATXN10, CNOT3, TDP2, ERCC2, RTF2, MSI2, VCP, TRAPPC8, STX6, GBF1, TUBB4B, SUCLG1, FNBP1, CCDC126, MRPS2, STK25, TRUB2, BOD1, HMG20B, NAA25, FBL, NT5DC2, RBM5, DDX56, CARS1, PSMA1, SLC4A2, DCAF1, VBP1, SETD2, CCDC47, SRSF7, CCDC43, CHCHD3, CD99L2, CRKL, MAGED1, CENPO, PSMA4, SCYL1, CNP, SQSTM1, DNTTIP1, SRPRA, EIF4H, PCGF2, UQCRC1, MRPS21, PRDX6, PSMD3, DARS1, LSM7, AAMP, USP7, DIPK1B, DNAJC11, ACIN1, ATP13A1, CYBA, CDC37, RIOK3, PRPF3, TARDBP, AP2M1, UBP1, TMEM109, IGF2BP1, TIMM50, ATP1A1, DEAF1, POLR2G, ITM2B, DNAJB6, PSMA7, NDUFV1, PSMD8, PAK1IP1, PSMD10, VEGFA, OGA, HM13, DCXR, UQCRC2, NCAPG2, USP22, NELFCD, GNAI2, TRAF3, BUD31, GLG1, MCM3AP, PPP1R9B, WDR62, POLR2H, CNIH4, TUFM, HNRNPM, GSTP1, ENOPH1, TRPC4AP, NANS, ZNF703, DIMT1, GRPEL1, CSNK1E, RPIA, SMC3, LAPTM4B, CEP104, ABCC1, UCK2, SEC22B, KPNA6, ANXA5, POLR3E, PSME3, EIF2B2, PRPF8, OXSR1, NDUFS7, GNPAT, L3MBTL2, CASC3, SRSF5, HDAC3, BUB1, SMARCB1, RPL37A, PLCG1, SLC25A13, UQCR10, DDX21, LSM3, KCTD3, SPTSSA, CCDC86, SLC30A9, SLC38A1, TPX2, PRPF31, TM2D3, NUP214, MTDH, SYAP1, TMSB10, SLC1A4, LIG3, AP2A1, HEY1, QRICH1, YARS1, MON1B, RPN2, GID8, FKBP3, SELENOH, FAF1, NOLC1, GORASP2, USP19, STT3B, VTI1A, PERP, LSR, YJU2, RFC5, EEF2, ATAD3A, GLUL, AHSA1, CHD4, HSPA4, ALDH18A1, POLR2L, NOM1, ARHGDIA, PRPF38A, SACK1D, TMEM263, LAMTOR2, ODC1, PCMT1, NMT1, PRPF40A, NARS1, C8orf33, GTPBP1, GEMIN6, FAM120A, XPC, SAP30BP, GNL3, RAE1, ARFGAP1, ISOC1, RRM1, PTPRF, CDK2AP1, SEC23IP, TTF1, MRPL27, REEP5, RPL28, VMP1, SRRT, NXN, CTCF, ATP5MC1, PTBP2, UHRF1, MAML1, KIF1C, PES1, SRRM2, TRAFD1, DUSP12, TPR, PRPS1, GAL, ATP6V1G1, AP1B1, LONP1, POR, BRMS1, WAPL, EPB41, TMEM43, GATAD2B, TATDN2, THRAP3, DIAPH3, NPTN, ANXA7, SUGP2, TBX1, RFC2, ARF6, SFSWAP, DVL2, SZRD1, UCHL3, BYSL, DHX16, ANAPC15, NCOA6, EMC1, CCNB1, ATP13A2, ASF1B, TMED5, ACAD9, ADIPOR2, NFKBIB, COMT, SCO1, NKTR, CLPP, UBC, COMMD4, PHF14, GINS4, GLA, COX7B, RBM28, MRFAP1L1, CAPN2, MPG, HSP90B1, ZWINT, RPS6KA1, TPD52, GPX4, NDUFS3, PPP2R1A, NDUFB10, PMPCA, RBM17, RPS6KB1, POLD2, DHX30, KIF22, METAP1, DCTN5, AP2A2, RFWD3, TWNK, TOP2B, SESN2, SCML1, PCNT, TALDO1, NDUFB7, PMAIP1, XBP1, ANP32B, CCNK, DAZAP1, TIMM23, MED6, AKAP1, TRIR, WDR70, MRPL11, RBM39, ALDOA, PEPD, EIF2AK1, MRPS22, MTARC1, APP, CHD8, LMNB1, PABPC1, VDAC3, UBE2A, MRPS7, CARHSP1, AP1G1, MYDGF, ALYREF, DNPH1, DHX9, CD2BP2, TMEM115, BRD4, MED10, POGLUT3, SMARCA4, MRFAP1, NLN, GOT2, COPS4, DCTN3, CANX, CERK, IWS1, DBNL, MAF1, PABPC4, CDC6, SDHA, GOT1, SNRNP200, CCT2, POLD1, COX4I1, SCAF4, DDOST, RNF123, HCCS, DTL, DROSHA, PACS2, AGAP3, AK2, PYGB, CTBP1, LRBA, PQBP1, FANCD2, POLR2J, SDF4, HMMR, NDUFS1, TLK2, GPS1, LBR, EIF5A, CYFIP1, MRPL15, RBM10, STAU1, CST3, NAE1, CLTA, MRPL37, SMG6, MTREX, SDHB, RPA1, GLS, ZMYND19, PRKCSH, HIF1AN, TFRC, CDYL, LAMTOR5, C1QBP, ENAH, MAZ, WDR83, UMPS, AHCY, CCAR1, COX6B1, ECHS1, MAPKAPK2, CBS, TRIM28, JAGN1, PIN1, DHCR24, RPL35, DZIP1, ANAPC5, SLC25A5, UCHL1, POLE3, SPOUT1, STX8, ZNF689, DDX17, OGT, FAM174C, ETFA, VCL, SRSF9, SREBF2, AARS1, ARL1, DDX27, NAPA, GRIPAP1, EIF4A3, UBE4B, CHCHD1, MRPS26, NUP85, HIRA, NUDCD3, CLTB, ANLN, MGME1, ZNFX1, EEF1D, TRA2A, KAT8, WRNIP1, SNX9, THOC6, POLR3K, IFRD2, PRKAR2A, AKR1B1, MTSS2, PLS3, ZNF428, EDC3, SLC1A5, ITCH, HNRNPUL1, RAI14, DPF2, CSTF3, CSK, POLR1A, WRAP53, DHX38, ATP5F1C, IFT54, CHUK, METTL3, PRRC2A, GNL2, CKAP5, TMEM9, DDX54, CDV3, ARPC2, STC2, PTK7, ARF1, RDH10, GNAS, NUCKS1, MEAF6, DIAPH1, PSMC3, SNX2, UBL4A, SUPT5H, NUDT1, STARD7, ZC3H15, MECR, ANKRD40, TSNAX, SEC13, MATR3, NDUFA1, LMAN1, KDM5C, PA2G4, RAF1, GFUS, BTG3, AATF, NPEPPS, NAA10, DNAJA2, MBTPS1, GET3, UTP11, RAC3, NXF1, TM9SF4, HSPA8, ATIC, MAPK8IP2, SPTLC1, NAA15, HYOU1, ERAL1, SF3B6, GPBP1L1, S100A13, GMNN, CCNB2, TUBA1B, BRD2, MESD, NDUFB11, RBM3, NUDC, SPAG9, CIRBP, ZNF576, TXNRD2, HSPBP1, MCM4, SRM, POMP, MRPS15, G3BP1, PSMB7, LRRC59, KXD1, GLOD4, PGAM5, RRN3, LSM14A, C12orf57, MRPL4, RASSF1, TCERG1, HOXB9, MAP4, TRIM8, USP5, PCCB, PRRC2C, SRSF2, ZFR, UBE3C, SFT2D1, ZNF282, DRG2, SET, PPIB, GMDS, GATAD2A, RNPEP, CRK, FASN, HMOX1, EXOSC2, SGTA, EMC8, RUSF1, DDX5, RPA2, EIF1, MLST8, CPSF3, GATD3, PRMT1, MACROH2A2, PDRG1, PCNA, HNRNPF, BUD23, H1-10, RSRC2, YTHDC1, PIM3, FLYWCH1, GRWD1, MYH9, EFHD2, EXOSC1, SF3A1, LUC7L3, DGCR2, UPF3B, TICRR, ARPC5, ZC3H7B, RPS5, BCAP31, XRCC5, MAP7D1, RNF130, MICU1, GPATCH4, PMM2, NUP188, SAP130, EHBP1, TERF2IP, VPS25, STX12, MCMBP, HAGH, SPAG5, NT5C3B, COPS6, UFD1, DBF4B, TMED4, PDCD11, UQCRB, PRPF4, NDUFS5, TANC1, CRTC1, PODXL2, MAPK1, HNRNPDL, KCMF1, CCNF, TMEM59, URM1, KHDRBS1, BSDC1, RAB1A, PITPNA, ASNSD1, SCAMP3, CDC34, PNN, PPP5C, PTOV1, HSD17B12, TRIM41, YY1, IPO9, EXOC3, UBE2Z, PSMC5, TRIP13, BAZ1A, SUCLG2, TLE3, TOP3A, CCNA2, POLG, POLR1C, IPO5, IKBKB, ADIPOR1, MRPS14, FKBP10, RAD21, AP1S1, TXN, R3HCC1, AKT2, ITPA, PDHA1, FBXO9, MYO1D, LRPPRC, POLR2F, ARPC1A, CENPV, ILF2, PSMA5, ERGIC3, MDH1, SCRN1, TKT, EIF4G1, ETNK1, MRPL52, CCDC124, UNC45A, TRAP1, COLGALT1, C19orf47, PGRMC1, TOR1A, CRELD2, MLEC, CHAC2, RAB35, IVD, KPNB1, NCOR1, AMFR, FYN, SVBP, SART3, NSUN2, RHOT2, HACD3, AGK, SLC16A1, CA8, YBX3, PSMD7, PAICS, POLE, TUBGCP2, COX7C, ABCF2, TYMS, COPS3, ANO10, DHX34, NUP93, AFDN, C11orf58, NSMCE2, PPIL2, MPHOSPH10, ROMO1, STMN1, EXOSC4, STRN4, FLII, MYCBP2, HDGF, PLK1, SMOC1, RUVBL2, TAF15, POLR2A, HMGXB4, MDH2, GAA
